Paper: PMC9028906
Gene lists read by software from the paper's tables and supplementary files (Rummagene). Names were converted to human gene symbols, whatever the organism studied; row order is not kept.

Column: 12906_2022_3584_MOESM1_ESM.docx-0-Unnamed_0
Caption: (BALF) 1 and 2 from the recent publications and analyzed them inhouse (Supplementary information **1.1**)  Additional file 1: Supplementary methods. Fig. S1. Flow chart of preparation of extracts, and isolation of pure molecules from Cissampelos pareira. Fig S2. Magnoflorine is a plausible SARS-CoV2 3C-like protease inhibitor. The left panel exhibits Magnoflorine binding at evolutionary conserved active site catalytic groove of SARS-CoV2 3C-like protease. The colour coded surface map represents site specific amino acid evolution rate of SARS-CoV2 3C-like protease. The middle panel and the right panel represent the mutually exclusive binding site of Magnoflorine and GC373, a well-established synthetic inhibitor of SARS-CoV2 3C-like protease [Vuong W, Khan MB, Fischer C, Arutyunova E, Lamer T, Shields J, et al. Feline coronavirus drug inhibits the main protease of SARS-CoV-2 and blocks virus replication. Nat Commun. 2020;11:4282]; encircled amino acid residues in the right panel are the common interaction partners for Magnoflorine and GC373. Fig S3. Cipa principle bioactive compounds (Salutaridine, Pareiramine, Magnoflorine, Cissamine) are plausible spike protein targeting cellular entry inhibitor of SARS-CoV2. Docked bioactive compounds and H69D1, an established synthetic SARS-CoV2 entry blocker [Wang L, Wu Y, Yao S, Ge H, Zhu Y, Chen K, et al. Discovery of potential small molecular SARS-CoV-2 entry blockers targeting the spike protein. Acta Pharmacol Sin. 2021;:1–9] share the same amino acid binding partners from the Receptor Binding Domain (RBD) of SARS-CoV2 spike protein. Left and middle panels show the interaction of tested Cipa bioactive compounds and H69D1 at the ACE2/RBD interface formed during SARS-CoV2 cellular entry (PDB ID: 6M0J). In the right panel, encircled amino acid residues in the two-dimensional interaction plot are the common interaction partners for the tested Cipa bioactive compounds and H69D1. Fig S4. Cipa bioactive compounds bind spike protein of SARS-CoV2 delta variant at a distal drug binding hotspot. Table S1: 39 genes common between Cipa, BALF-1 and BALF-2
Genes (38): SBK1, CHD2, PBX1, RND3, PORCN, ZNF461, KIAA1217, SCAI, ZNF462, EIF2AK3, CROT, RBPMS, ETNK2, MSMB, AGR3, TAGLN, MYO9A, PSPC1, ANTXR1, ACLY, NEDD4, TET1, TTLL5, PLD1, CNKSR3, TGFB1, MYO1B, STOM, NUBPL, C1orf21, SLC22A5, BCL9, TBC1D12, RANBP6, LMO7, EVL, CYP1B1, PDIA4
